Gene lists read by software from the paper's tables and supplementary files (Rummagene). Names were converted to human gene symbols, whatever the organism studied; row order is not kept.

Genes (584): AAAS, ABCF2, ABCG1, ABHD4, ABR, ABTB1, ACBD6, ACBD7, ACLY, ADRA2A, AHSA1, AKAP13, AKR1C1, ALAD, ANAPC1, ANKRD13B, ANLN, ANP32E, APEX1, APOH, ARHGAP11A, ARHGEF28, ARMC2, ASCC3, ASF1B, ASPM, ATAD2, ATAD5, ATOSA, ATOSB, ATXN7L1, AUNIP, AURKA, AURKB, BAMBI, BANF2, BARD1, BAZ2B, BDH2, BIRC5, BLM, BORA, BRCA1, BRCA2, BRIP1, BTD, BUB1, BUB1B, C19orf84, C21orf58, C4orf46, C5orf34, C8orf33, CAD, CAPN2, CAPN3, CARD6, CAST, CBLB, CBX2, CCDC117, CCDC138, CCDC150, CCDC59, CCDC77, CCNA2, CCNB1, CCNB2, CCNDBP1, CCNE1, CCNF, CCPG1, CCSAP, CCT5, CCT7, CD151, CDC20, CDC25A, CDC25C, CDC45, CDC5L, CDC6, CDC7, CDCA2, CDCA3, CDCA5, CDCA8, CDK1, CDK2, CDKN3, CDT1, CEBPZ, CENPA, CENPE, CENPF, CENPI, CENPL, CENPM, CENPN, CENPO, CEP152, CEP55, CEP57L1, CEP85, CHAF1B, CHAMP1, CHEK1, CHEK2, CHML, CHMP3, CHORDC1, CHTF18, CIP2A, CIT, CKAP2, CKAP2L, CKAP5, CKS2, CLOCK, CLSPN, CMSS1, CNOT12, COPG2, CPAP, CPEB3, CRNKL1, CSAG3, CSE1L, CST3, CTPS1, CYB5R1, DBF4, DBNL, DDIAS, DEPDC1, DEPDC1B, DGKA, DGLUCY, DHX33, DIAPH3, DIP2A, DKC1, DLGAP5, DNA2, DNAJC4, DNMT3B, DPH5, DRG1, DROSHA, DSCC1, DSN1, DTD2, DTL, DUSP9, E2F1, E2F3, E2F7, E2F8, ECHDC2, ECT2, EEIG1, EFCAB14, EFNA5, EIF3D, EIF3J, ELOVL3, EME1, ENOX2, EPB41L4A, EPHX1, EPOP, ERCC6L, ERGIC1, ERMAP, ESCO2, ESPL1, EXO1, EXOSC2, EZH2, FAM111B, FAM153A, FAM161A, FANCA, FANCB, FANCC, FANCD2, FANCI, FBLIM1, FBRS, FBXO5, FEN1, FHL2, FIGNL1, FIRRM, FOSL2, FOXM1, GABRP, GADD45A, GANAB, GARIN1A, GCNT4, GEMIN5, GINS1, GINS2, GINS3, GINS4, GLDC, GNAQ, GNPDA1, GOLGA2, GOLM2, GPC2, GPN3, GRAMD2B, GRB14, GSN, GSTCD, GTF2H2C, GTF2IRD2, GTF2IRD2B, GTSE1, H1-4, H2BC26, HASPIN, HAUS2, HAUS4, HAUS6, HBS1L, HDIP1, HEATR1, HELLS, HJURP, HMGB2, HMGB3, HMGN2, HMMR, HOMER1, HOXC12, HOXC13, HOXD10, HROB, HS2ST1, IDUA, IFT27, IFT56, IGF2BP1, IKBKB, INCENP, INTS7, IPO5, IQCN, IQGAP3, IQSEC2, ITM2B, ITSN2, JADE3, JUND, KBTBD6, KDM1A, KIF11, KIF14, KIF15, KIF18A, KIF18B, KIF20A, KIF20B, KIF22, KIF23, KIF24, KIF2C, KIF4A, KIFC1, KLHL8, KMT2E, KNL1, KNSTRN, KNTC1, KPNA2, KRCC1, LAMA1, LAS1L, LBR, LHPP, LIG1, LIN9, LMF1, LMNA, LMNB1, LMO4, LRP10, LRRC8A, LRRFIP1, MAD2L1, MAD2L2, MAN2B2, MAOA, MAP1LC3B, MAPRE1, MARS1, MASTL, MAU2, MCM10, MCM2, MCM3, MCM4, MCM6, MDC1, MDN1, MELK, METTL3, MEX3A, MGLL, MGRN1, MKI67, MKNK2, MLYCD, MMP28, MMS22L, MOB3C, MOCS3, MPHOSPH9, MS4A8, MSH2, MSH6, MT1M, MTBP, MTFR2, MTHFD1L, MTMR10, MYBL2, N4BP1, NAALADL2, NAF1, NASP, NCAPD2, NCAPD3, NCAPG, NCAPG2, NCAPH, NCBP1, NCOA4, NCOA5, NDC1, NDC80, NDRG3, NEIL3, NEK2, NEMP1, NEU3, NFKBIA, NLE1, NOL7, NOL8, NPDC1, NSD2, NSL1, NUF2, NUP153, NUP155, NUP160, NUP205, NUP93, NXPH4, ODC1, OGDH, OIP5, ORC1, ORC3, ORC6, PACC1, PAIP1, PARP1, PARPBP, PBK, PCYT1A, PDCL3, PELP1, PES1, PGPEP1, PGRMC2, PIGW, PIMREG, PINX1, PKMYT1, PLEC, PLEKHM1, PLK1, PLK4, PLRG1, PLXNA2, PNPLA2, PNPLA7, POC1A, POLA1, POLE2, POLQ, POLR1A, POLR3G, POLR3GL, PPAT, PPID, PRAME, PRIM1, PRIM2, PRKAB1, PRKDC, PRMT5, PRPF19, PRPF4, PRR11, PSMC3IP, PSRC1, PTPRN2, PTTG1, PTTG1IP, PXDC1, QRSL1, QSOX2, RAB11B, RACGAP1, RAD1, RAD51, RAD51AP1, RAD54B, RAD54L, RAPGEF3, RBL1, RBM28, RCC1, RDM1, RECQL4, REEP5, RETREG3, RFC3, RFC4, RFC5, RFWD3, RFXAP, RIBC2, RIOK1, RIOX2, RNASEL, RNF2, RNF26, RNF8, RNGTT, RNH1, RNPEPL1, RPRD1B, RRM1, RRM2, RRP12, RRP1B, RTKN2, RUMY1, RUMY2, RUMY4, SALL4, SAPCD2, SARAF, SASS6, SBK1, SCARB1, SCML2, SGO1, SGO2, SHCBP1, SIDT2, SIRT2, SKA1, SKA3, SKP2, SLC27A1, SLC30A4, SLC39A10, SLC60A1, SMAD3, SMARCC1, SMC1A, SMC2, SMC4, SMIM14, SP8, SPAG5, SPATA1, SPATA6, SPC25, SPDL1, SPINDOC, SPPL2A, SSC4D, SSX2IP, STAT6, STIL, SUPT16H, SUV39H2, SYCP3, SYNCRIP, TACC3, TAF4B, TAOK3, TBC1D31, TDP1, TDRKH, TEDC2, TICRR, TIMELESS, TINAGL1, TLE5, TLR3, TMEM145, TMEM220, TMEM237, TNFRSF1A, TOP2A, TOPBP1, TPCN1, TPP2, TPRG1L, TPX2, TRAIP, TRIM37, TRIM71, TRIP13, TROAP, TSR1, TTF2, TTI1, TTK, TUBGCP3, TYMS, U2SURP, UBA2, UBAP1L, UBC, UBE2C, UBE2O, UBE2T, UBL3, UGCG, UQCRFS1, URB2, URI1, USP1, USP28, UTP14A, UTP20, UTP25, VRK1, VWA5A, VWCE, WBP2, WDHD1, WDR1, WDR62, WDR70, WNT3, XPO4, XRCC2, XRN2, YIPF4, YPEL5, ZBTB39, ZC3HC1, ZFP64, ZFP69B, ZGRF1, ZNF146, ZNF22, ZNF280C, ZNF367, ZNF473, ZNF556, ZNF572, ZNF695, ZNF697, ZNF724, ZNF74, ZNF749, ZNF862, ZNF93, ZRANB3, ZWILCH, ZWINT
Column: mmc2.xlsx-Supplementary_Table_S1-Supplementary_Table_S1_Genes_of_yellow_module

Paper: PMC10587760
